Paper: PMC11465508 (part 1 of 2)
Gene lists read by software from the paper's tables and supplementary files (Rummagene). Names were converted to human gene symbols, whatever the organism studied; row order is not kept.

Column: 13040_2024_394_MOESM3_ESM.xlsx-Table_S2-Gene
Genes (11): BCL3 HLA-DQA1 HLA-DQB1 HLA-DRB1 HLA-DRB5 MADD NECTIN2 NR1H3 PSMC3 RAPSN SPI1

Column: 13040_2024_394_MOESM7_ESM.xlsx-CKD-Disgenet
Genes (1009): ABCA1 ABCB1 ABCC6 ABCG2 ABL1 ABO ACACA ACADL ACADS ACAT2 ACCS ACE ACE2 ACHE ACKR2 ACLY ACP5 ACR ACSBG1 ACSM3 ACSS2 ACTB ACTN4 ACVR2A ADA ADAM10 ADAM17 ADAMTS13 ADD1 ADGRL3 ADI1 ADIPOQ ADM2 ADORA2B ADRB2 AFG2B AGER AGRP AGT AGTR1 AGXT AGXT2 AHR AHRR AHSA1 AHSG AIM2 AIMP2 AKAP12 AKR1B1 AKT1 AKT2 ALB ALDOB ALMS1 ALOX5 ALOX5AP ALPK1 AMACR AMBRA1 AMD1 AMELX AMH ANG ANGPT1 ANGPT2 ANGPTL2 ANPEP ANXA1 ANXA5 AOC1 AOC3 APEX1 APLN APLNR APOA1 APOA4 APOA5 APOB APOE APOL1 APOM APP APRT AQP11 AQP2 AQP5 ARCN1 ARHGDIA ARID4B ARSA ARTN ASPG ATF3 ATF4 ATG2A ATG5 ATL1 ATM ATN1 ATP12A ATP2A3 ATP4A ATP6AP2 ATXN2 AVP AVPR2 AZIN2 B2M B3GAT1 BCAR1 BCAS3 BCL2 BCL3 BCR BDKRB2 BDNF BECN1 BEST1 BGLAP BMI1 BMP1 BMP2 BMP4 BMP7 BMS1 BNIP3 BRAP BRCA1 BSG BTBD8 BTK BTN2A1 C1QL1 C1QTNF1 C1QTNF3 C3 C4A C9 CABIN1 CADM1 CALCR CALR CAP1 CASP1 CASP3 CASR CAT CAV1 CBS CCHCR1 CCL14 CCL2 CCL4 CCL5 CCN1 CCN2 CCN3 CCN4 CCNT1 CCNT2 CCR2 CCR5 CCR6 CCR7 CD14 CD19 CD200 CD248 CD274 CD28 CD34 CD36 CD40 CD40LG CD55 CD59 CD68 CD80 CDA CDC42 CDC73 CDK12 CDK20 CDK9 CDKN1B CDKN2A CEACAM5 CENPC CENPV CERS2 CERS4 CETP CFAP298 CFAP97 CFD CFH CFHR5 CGA CHDH CHGA CHI3L1 CITED2 CKM CLCN5 CLCNKB CLDN16 CLDN19 CLDN7 CLEC16A CLU CMA1 CMAS CMKLR1 CNDP1 CNR1 COL11A2 COL18A1 COL3A1 COL4A1 COL4A3 COL4A4 COL4A5 COL6A5 COL9A1 COL9A2 COL9A3 COMMD3-BMI1 COMP COMT COQ8B CORIN CORO7 COX5A COX8A CP CPOX CPS1 CREB1 CREBRF CRH CRK CRP CRY1 CRYZ CSE1L CSF1R CSF2 CSF3 CST3 CTF1 CTNNB1 CTNND1 CTSL CTSS CUBN CUX1 CX3CR1 CXCL12 CXCL16 CXCL8 CXCR3 CXCR4 CXCR5 CYBA CYBB CYBRD1 CYP11B2 CYP19A1 CYP1A1 CYP1A2 CYP24A1 CYP27B1 CYP2B6 CYP2C19 CYP2C8 CYP2C9 CYP2D6 CYP3A4 CYP3A5 DAB2 DACH1 DBP DCXR DDAH1 DDI2 DDIT3 DDOST DDR1 DDT DECR1 DHCR24 DKK1 DKK3 DLG4 DLGAP2 DLL4 DMP1 DNAH17 DNAJC16 DNER DOK6 DPP4 DRD1 DRD2 DRD4 DSPP DYM EDA EDN1 EDNRA EFEMP1 EGFR EGLN1 EGR1 EHMT1 EIF2AK4 ELANE ELMO1 ELN ELOVL2 ENG ENHO ENO1 EPAS1 EPCAM EPHX2 EPO EPOR EPX ERAL1 ERBB4 ERFE ERVW-1 ESAM ESR1 ESRRG ESS2 EXOSC3 EXTL2 EYA1 EZH2 F10 F11R F2 F2RL1 F3 F8 FABP1 FABP2 FABP3 FABP4 FADS1 FADS2 FAM78B FAN1 FAR2 FAS FBL FBN1 FBXL20 FBXO32 FCGR3A FCGR3B FETUB FGF1 FGF13 FGF19 FGF2 FGF21 FGF23 FGF8 FGFR1 FGFR4 FLOT2 FLT1 FLT3 FLVCR1 FMO3 FN1 FNDC5 FOS FOXO1 FOXO3 FOXP3 FSD1 FSD1L FSTL3 FTO G6PC1 GABPA GADL1 GALNT3 GAS6 GATA3 GATM GC GCG GCK GCKR GDE1 GDF15 GFPT2 GGCX GH1 GHR GJA1 GLA GLB1 GLI2 GLIS2 GLP1R GLRX GNAS GNB3 GNE GOLGA6A GOT2 GPT GPX1 GPX3 GRAP2 GRIP1 GRP GSDMD GSR GSTK1 GSTM1 GSTM2 GSTP1 GSTT1 GUCA2A GUCA2B GZMB HAMP HAVCR1 HDAC3 HDAC6 HFE HGF HIF1A HIPK2 HJV HLA-B HLA-DQA1 HLA-DRB1 HLA-G HMGB1 HMOX1 HNF1A HNF1B HP HPGDS HSD11B2 HSF1 HSP90AA1 HSP90B1 HSPA14 HSPA1A HSPA1B HSPA4 HSPA5 HSPB1 HSPB2 HSPB3 HSPD1 HSPG2 ICAM1 IFI35 IFNA1 IFNA13 IFNG IFT122 IFT172 IGF1 IGF2R IL10 IL13 IL17A IL17B IL18 IL19 IL1A IL1B IL1RN IL2 IL20 IL24 IL33 IL34 IL4 IL4R IL6 IL6R IL6ST IL9 ILF3 ILK INF2 INO80 INSR INSRR IRAK1 IRAK3 IRF4 IRS2 ITGA2 ITGAM ITGB2 JAG1 JAK2 JUN KCNIP2 KCNJ1 KCNJ11 KCNMB1 KDR KEAP1 KIRREL2 KL KLF15 KLF4 KLK1 KLK15 KLK4 KLKB1 KNG1 KRAS KRT18 KYNU LAMA3 LAMC1 LCAT LCN2 LDLR LECT2 LEFTY1 LEP LGALS3 LHCGR LITAF LPA LPAR1 LPL LRG1 LRP2 LRPAP1 LRPPRC LRSAM1 LTA LTB LXN LY96 LYST LZTR1 MAGI2 MANBA MAPK1 MAPK14 MAPK3 MARCHF1 MARCHF5 MARCHF6 MAS1 MBOAT7 MBTPS1 MCAM MCIDAS MDK MEFV MEGF8 MEN1 MEST MFAP1 MGP MITF MKS1 MLC1 MLKL MME MMP1 MMP19 MMP2 MMP20 MMP3 MMP9 MMRN1 MOB3C MOK MPI MPO MRGPRF MSTN MSX2 MT-CO2 MT1B MT2A MTHFR MTHFS MTOR MTR MTRR MTTP MUC1 MUC16 MUC17 MUC7 MXRA5 MYH14 MYH2 MYH9 MYO1E MYO7B MYOCD MYRF NAGLU NAMPT NAT8 NBAS NBEAL2 NBN NCF1 NFATC1 NFE2L2 NFKB1 NGF NHS NKX6-2 NLRP3 NOD2 NOS1 NOS2 NOS3 NOTCH1 NOTCH3 NOX4 NPHS1 NPHS2 NPPB NPPC NPR3 NPS NPY NR1I2 NR3C2 NRG4 NRK NT5C1A NT5E NTAN1 NTN1 NTRK1 NUP160 OCLN OCRL OGA OGN OR10A4 ORAI1 OTOGL P2RY1 P2RY12 P4HTM PAPPA PARP1 PAX2 PCOLCE PCSK9 PCYT1A PDC PDE4D PDE5A PDK1 PDK4 PDXDC1 PDZK1 PEBP1 PECAM1 PENK PER1 PERCC1 PFN1 PGF PGLYRP1 PGRMC1 PHB1 PIK3C3 PIK3CA PIK3CB PIK3CD PIK3CG PIN1 PINK1 PIP5K1B PKD1 PKD2 PKD2L1 PKHD1 PLA2G15 PLA2R1 PLAAT4 PLAT PLAU PLCB2 PLD1 PLD2 PLG PLIN1 PLXDC2 PNPLA3 POLDIP2 POLI POMC PON1 POSTN POU1F1 POU2F1 POU2F2 PPARA PPARG PPARGC1A PPP1R2C PRDX3 PRKAA1 PRKAA2 PRKAB1 PRKAG2 PRKCA PRKN PRL PRNP PRODH PSEN1 PTGDS PTGER4 PTGES PTGS1 PTGS2 PTH PTH1R PTHLH PTK2 PTK2B PTPA PTPRN2 PTRH1 PTX3 PXDN PYCARD RAC1 RAC2 RAPGEF5 RAPH1 RARA RARRES2 RASAL1 RASL12 RBFOX2 RBM39 RBP4 RCBTB1 REG1A RELA REN RENBP RETN RGS14 RHBDF2 RIGI RIPK3 RMDN1 RMDN2 RMDN3 RNF19A RNLS ROBO3 ROCK2 ROS1 RPL41 RPS6KA1 RTN1 RUNX2 S100A1 S100A10 S100A12 S100A4 S100A6 S100A8 S100A9 S100B SAA1 SAMD12 SARNP SARS2 SCAP SCGB1A1 SCN7A SCN8A SCT SDC1 SDCCAG8 SDS SEC61A1 SELE SELENBP1 SELP SERPINA3 SERPINA5 SERPINC1 SERPINE1 SERPINF1 SESN2 SETD2 SETD7 SFRP5 SFTPA1 SGK1 SGSM3 SH2B1 SHBG SHMT1 SHROOM3 SIRPA SIRT1 SLC11A2 SLC13A3 SLC13A5 SLC16A9 SLC17A5 SLC20A1 SLC20A2 SLC22A1 SLC22A16 SLC22A2 SLC22A6 SLC2A1 SLC2A4 SLC2A9 SLC33A1 SLC34A1 SLC39A14 SLC3A1 SLC47A1 SLC4A1 SLC52A1 SLC5A2 SLC6A13 SLC6A8 SLC7A9 SLC9A3 SLCO2B1 SLCO4C1 SLCO6A1 SMAD2 SMAD3 SMAD7 SMN1 SMN2 SMPD3 SMS SMUG1 SOAT2 SOCS1 SOCS3 SOD1 SOD2 SOD3 SOST SOSTDC1 SOX18 SOX9 SPG7 SPHK1 SPHK2 SPON1 SPP1 SRY SSRP1 ST8SIA4 STARD7 STAT1 STAT3 STAT5A STAT5B STEAP4 STIM1 STOX1 STS STUB1 SYBU SYNE2 TAGLN TALDO1 TBPL1 TCF21 TCF7L2 TCN1 TEAD1 TFDP2 TFE3 TFEB TFF1 TFF2 TFF3 TFPI TFPI2 TFRC TG TGFA TGFB1 TGFBR2 THBD THBS1 THEM4 THEMIS THRA TICAM2 TIMP1 TIMP2 TINAG TJP1 TKT TLR3 TLR4 TLR9 TM6SF2 TMEM126B TMEM229B TMEM258 TMEM60 TMEM67 TMSB4X TNC TNF TNFRSF10D TNFRSF11B TNFRSF12A TNFRSF1A TNFRSF6B TNFSF11 TNFSF12 TNFSF12-TNFSF13 TNFSF14 TNFSF9 TNNI3 TNXB TOMM40 TP53 TPH1 TPM3 TRIB3 TRIM63 TRIM72 TRPC3 TRPC5 TRPC6 TRPM2 TRPM7 TRPV4 TRPV5 TSC2 TWIST1 TXNIP TYRO3 UBE2Q2 UBE2Z UBIAD1 UCMA UCP1 UCP2 UCP3 UMOD UMODL1 USP9X UTS2 VASH1 VASN VCAM1 VCAN VDR VEGFA VEGFC VHL VKORC1 VNN1 VPS33B VPS51 VTA1 VWF WDR37 WDR72 WFDC2 WNK1 WNK3 WNT1 WNT10B WNT4 WRN WT1 WWTR1 XCR1 XDH XPR1 XYLT2 ZGLP1 ZMPSTE24 ZNF618 ZNF746 ZNF77

Column: 13040_2024_394_MOESM7_ESM.xlsx-COPD-Therapeutic_Target_Database
Genes (17): ADIPOQ AQP1 BSG CCL11 CCL18 CRP CXCL10 CXCL8 HMGB1 HSPD1 IL10 IL15 IL6 MMP8 PRF1 PRL TNF

Column: 13040_2024_394_MOESM7_ESM.xlsx-COPD-Disgenet
Genes (1282): A2M ABCA1 ABCA4 ABCB1 ABCB6 ABCC1 ABHD2 ABLIM2 ABTB3 ACCS ACE ACHE ACKR5 ACLY ACOT7 ACP3 ACSS2 ACTB ACTBL2 ACTG1 ACTG2 ADA ADAM17 ADAM19 ADAM33 ADAM8 ADAM9 ADAMTS13 ADAMTS19 ADAMTSL3 ADCY2 ADCY5 ADGRG6 ADGRV1 ADIPOQ ADIPOR1 ADIPOR2 ADM ADO ADORA2A ADORA2B ADRB1 ADRB2 AEBP1 AFAP1L2 AGER AGPAT3 AGT AHCY AHR AHSA1 AHSG AIM2 AIMP2 AKAP12 AKAP5 AKT1 ALB ALDH2 ALK ALOX15 ALPI ALPP AMFR AMOTL1 AMZ1 ANGPT1 ANGPT2 ANO1 ANPEP ANXA1 ANXA11 ANXA5 AOC3 APCS APEX1 APOA1 APOM APP AQP4 AQP5 ARCN1 AREG ARFGEF3 ARHGAP12 ARHGAP42 ARHGEF38 ARHGEF7 ARMC2 ARSA ARSB ARVCF ASAP1 ASAP2 ASCC1 ASTN2 ATF3 ATF4 ATG16L1 ATG7 ATP2A2 ATP2C2 ATP6V1D ATXN7L1 AZGP1 AZIN2 AZU1 BAMBI BAX BCAS3 BCHE BCL2 BDNF BECN1 BEST1 BICD1 BID BMF BMP4 BMP6 BMP8A BMPR1A BMPR2 BNC2 BNIP3 BPI BPIFA1 BPIFB1 BRD4 BSG BTAF1 BTBD1 BTBD8 BTBD9 BTC C1GALT1 C1orf185 C3AR1 C4A C4BPB C5AR1 CA2 CAD CALCA CALCR CALR CAMK1D CAMP CAP1 CARM1 CASP1 CASP12 CASP3 CASP4 CASP8 CASZ1 CAT CAV1 CBS CCDC69 CCDC91 CCL1 CCL11 CCL13 CCL18 CCL2 CCL20 CCL22 CCL24 CCL28 CCL3 CCL5 CCN1 CCN2 CCND1 CCNE1 CCNL2 CCR2 CCR5 CCR6 CCR7 CCR8 CD14 CD163 CD1A CD1C CD1D CD200 CD200R1 CD207 CD274 CD28 CD33 CD34 CD38 CD40 CD46 CD47 CD5L CD63 CD68 CD69 CD74 CD80 CD81 CD83 CD86 CD8A CD96 CDC123 CDC6 CDH11 CDH13 CDH3 CDK6 CDKN1B CDKN1C CDKN2A CDX2 CDYL CEACAM5 CEL CELSR1 CEP70 CES2 CFAP100 CFAP221 CFAP97 CFDP1 CFH CFHR1 CFLAR CFTR CH25H CHERP CHI3L1 CHIT1 CHRM2 CHRM3 CHRNA1 CHRNA3 CHRNA4 CHRNA5 CHRNA7 CHRNB4 CHUK CIB2 CIP2A CIRBP CKMT1B CLCA1 CLDN5 CLEC7A CNR2 CNTN4 COL11A1 COL1A1 COL1A2 COL4A3 COL6A1 COL6A2 COMMD10 COMT COX5A COX8A CP CPAP CPOX CRACR2B CREBBP CRK CRP CRX CRYGC CS CSE1L CSF2 CSF3 CSMD1 CST3 CSTA CSTB CTH CTLA4 CTNNB1 CTSD CTSE CTSG CTSL CTSS CUL4A CUL9 CX3CL1 CXCL1 CXCL10 CXCL11 CXCL13 CXCL14 CXCL16 CXCL2 CXCL3 CXCL5 CXCL8 CXCR1 CXCR2 CXCR3 CXCR6 CYBA CYBB CYBC1 CYFIP1 CYFIP2 CYP1A1 CYP1A2 CYP1B1 CYP2A6 CYP2A7 CYP2B6 CYP2E1 CYP3A5 CYP7B1 CYS1 DAB2IP DAPK1 DBH DBP DCDC2 DCN DCTN4 DDIT3 DDX1 DDX3Y DECR1 DEFA1 DEFB1 DEFB4A DEFB4B DENND2D DEPTOR DHCR24 DHRS2 DIO1 DIO2 DIO3 DLG2 DLL1 DMD DMWD DNAAF4 DNAH5 DNAJC5 DNASE1 DNER DNM1L DOCK1 DOT1L DPP4 DPP6 DSP DUOX1 DUOX2 DUSP6 DVL3 EBI3 EDN1 EDNRB EEFSEC EFCAB5 EGF EGFR EGLN2 EGR1 EHMT1 EIF1 EIF2AK3 EIF4EBP1 ELANE ELAVL2 ELK3 ELN ELP3 EML4 ENTPD1 EPAS1 EPHB1 EPHB2 EPHX1 EPHX2 EPO ERBB3 ERCC1 ESAM ESR2 ETS2 EZR F10 F2R F2RL1 FABP5 FAIM2 FAM13A FAM227B FAS FASLG FBL FBLN1 FBLN5 FBXL7 FBXO32 FBXO38 FCGR1A FDPS FES FEV FGD6 FGF10 FGF13 FGF2 FGF23 FGF7 FGFR1 FGFR4 FGL1 FGL2 FHL1 FHL5 FKBP4 FKBP5 FLNA FLT1 FN1 FOLH1 FOS FOSB FOSL1 FOXA2 FOXC1 FOXO1 FOXO3 FOXP3 FPR1 FPR2 FSD1 FSD1L FTO FUNDC1 FURIN FUT8 FZD4 GAB2 GABPA GAD1 GADL1 GALC GALNS GALNT13 GAST GATA4 GC GCG GCLC GCLM GDAP1 GDF11 GDF15 GDNF GH1 GHRL GHSR GLA GLB1 GLIS3 GLP1R GLRX GM2A GNE GORASP1 GOT2 GP1BB GPER1 GPR15 GPR65 GPRC5A GPX1 GPX3 GPX4 GRAP2 GRIK2 GRIK4 GSK3B GSN GSR GSS GSTCD GSTK1 GSTM1 GSTM2 GSTO1 GSTO2 GSTP1 GSTT1 GTF2H1 GTF2I GULP1 GYPA GYPB GYPE GZMA GZMB H2BC12L HAL HAMP HAS2 HBE1 HBEGF HCK HCRT HDAC2 HDAC3 HDAC4 HDAC5 HDAC7 HDAC9 HDLBP HEBP1 HERC1 HEY1 HGF HHIP HIF1A HIRA HJURP HLA-A HLA-B HLA-DPA1 HLA-DPB1 HLA-DRB3 HMGA1 HMGA2 HMGB1 HMOX1 HNRNPD HOOK2 HOXA1 HOXA10 HOXA11 HOXA13 HOXA3 HOXA4 HOXA5 HOXA6 HOXA7 HOXA9 HP HPGDS HSBP1 HSD11B1 HSD17B6 HSF2BP HSPA14 HSPA1A HSPA1B HSPA1L HSPA2 HSPA4 HSPB1 HSPB2 HSPB3 HSPD1 HTR2A HTR2B HTR4 HYAL1 HYKK IAPP ICAM1 IDS IFIH1 IFIT1 IFNA1 IFNA13 IFNB1 IFNG IFNL1 IFNL2 IFNL3 IGF1 IGFBP3 IGFBP7 IKBKE IKBKG IKZF1 IL10 IL10RA IL11 IL12A IL12B IL13 IL13RA1 IL15 IL15RA IL16 IL17A IL17C IL17D IL17F IL17RA IL17RC IL18 IL18R1 IL1A IL1B IL1RAP IL1RN IL2 IL21 IL22 IL23A IL23R IL25 IL26 IL27 IL2RA IL31RA IL32 IL33 IL33R IL37 IL4 IL5 IL5RA IL6 IL6R IL7 IL9 IMPACT INPP5D INSRR INTS1 INTS12 IRAK1 IRAK4 IREB2 IRF3 IRF7 ISG20 ISYNA1 ITGA1 ITGA2B ITGA5 ITGAL ITGAM ITGAV ITGB2 ITGB3 ITGB5 ITGB8 ITPK1 JAK1 JAK3 JMJD1C JUN JUNB JUND KCNG4 KCNJ2 KCNK1 KCNK3 KCNMA1 KDR KEAP1 KHDRBS1 KIT KL KLF15 KLF2 KLF5 KLF6 KLHL32 KLHL7 KLK1 KLK15 KLK6 KLKB1 KLRC4-KLRK1 KLRK1 KMT2A KNG1 KRAS KRT18 KRT19 KRT34 KRT5 KRT7 LAMA1 LAMP1 LAYN LBP LCN2 LEP LEPR LGALS3 LGALS9 LIF LILRB1 LMNB1 LOC102724334 LOX LPO LRMDA LRP5 LTA LTB LTB4R LTBP4 LTC4S LYSMD4 MAGI2 MAGT1 MAML3 MAP1B MAP3K19 MAP3K5 MAP3K7 MAPK1 MAPK13 MAPK14 MAPK3 MAPK7 MAPK8 MAPK9 MARCHF8 MARCO MARK2 MAS1 MAT2B MAVS MBD2 MBL2 MBTPS1 MCAM MCL1 MCRS1 MDK MECOM MEF2D MEFV MERTK MFAP2 MFAP4 MFGE8 MFHAS1 MFN2 MGMT MGP MIA MIB1 MICAL3 MIF MIP MKS1 MLXIP MME MMP1 MMP12 MMP14 MMP2 MMP28 MMP3 MMP7 MMP8 MMP9 MMRN1 MMS22L MOCOS MOK MPO MRC1 MRPS30 MSC MSI1 MSR1 MSTN MSX1 MT-CO1 MT-CO2 MTA2 MTCL1 MTHFD1 MTOR MTPAP MTRR MUC1 MUC16 MUC2 MUC4 MUC5AC MUC5B MUC6 MYC MYCBP2 MYCN MYD88 MYDGF MYH7 MYLIP MYO1D MYO1E MYOG NAT2 NCF1 NCF2 NCF4 NELL1 NFATC3 NFE2L2 NFKB1 NFKBIB NGF NHS NKX2-1 NLN NLRP1 NLRP3 NLRX1 NNT NOD1 NOD2 NOL4L NOS1 NOS2 NOS3 NOTCH1 NOTCH2 NOTCH3 NOX4 NPNT NPPB NQO1 NR1I2 NR2C2 NR3C1 NR3C2 NR4A1 NR4A3 NRAS NRG1 NRL NRP1 NT5DC1 NT5E NTF3 NTM NUP42 NUP62 NWD1 OAT OGG1 OMP OPN1SW OR6F1 ORAI3 ORMDL3 P2RX1 P2RX2 P2RX3 P2RX4 P2RX5 P2RX6 P2RX7 P2RY1 P2RY2 PACC1 PAGR1 PAH PAK2 PAPOLA PARK7 PARP1 PARP9 PCBP2 PCDH15 PCDH9 PCM1 PCNA PDAP1 PDCD1 PDE4A PDE4B PDE4D PDE7A PDGFRB PDSS2 PDZD2 PECAM1 PELI1 PGAM5 PGF PHLPP2 PI3 PID1 PIGR PIK3CA PIK3CB PIK3CD PIK3CG PIM1 PIM2 PIM3 PINK1 PIR PITPNA PITX3 PKD2L1 PKN2 PLA2G10 PLA2G15 PLA2G1B PLA2G2A PLA2G2D PLA2G4C PLAAT4 PLAT PLAU PLAUR PLB1 PLCE1 PLEKHM3 PLXNA2 PLXNA4 PNPT1 POFUT1 POLDIP2 PON1 POSTN POTEF POTEM PPARA PPARG PPARGC1A PPIA PPIC PPIG PPP1R15A PPP1R2C PPP4R4 PPRC1 PRKAG2 PRKCB PRKCD PRKCZ PRKN PRNP PRTN3 PSORS1C1 PTAFR PTCH1 PTEN PTGDS PTGS1 PTGS2 PTH PTPA PTPN1 PTPN22 PTPN6 PTPRC PTX3 PXDN RAB4B RAPGEF3 RARB RARRES2 RBM8A RBMS3 RECK REG3A RELA REN RERE RHOA RHOD RHOQ RIGI RIPK2 RIT1 RNASE3 RNASEH2A RNF150 RNF19A RNF220 RNF5 RNPEP ROBO2 ROBO3 ROM1 ROMO1 RORA RORC ROS1 RPGR RPS3 RPS6KA5 RREB1 RRM1 RSAD2 RSPH6A RSRC1 S100A4 S100A5 S100A8 S100A9 S1PR2 S1PR5 SAA1 SAA2 SAGE1 SAR1B SARDH SARM1 SATB1 SCAF1 SCARB1 SCFD2 SCGB1A1 SCLT1 SDC4 SDHAF3 SDHB SDS SEC24C SELL SELP SEMA6A SERPINA1 SERPINA3 SERPINA7 SERPINE1 SERPINE2 SERPING1 SESN2 SET SETD2 SETD7 SFRP2 SFRP5 SFTPA1 SFTPA2 SFTPB SFTPC SFTPD SGCA SGCD SGF29 SGPL1 SGSH SH2B1 SH2D1A SIGLEC14 SIGLEC8 SIGLEC9 SIRT1 SIRT2 SIRT3 SIRT6 SLBP SLC11A1 SLC16A4 SLC1A5 SLC1A7 SLC22A12 SLC25A20 SLC26A4 SLC27A5 SLC2A1 SLC2A4 SLC30A10 SLC35F3 SLC52A1 SLC52A2 SLC6A2 SLC6A4 SLC6A8 SLCO6A1 SLIT2 SLMAP SLPI SMAD2 SMAD3 SMAD4 SMAD6 SMAD7 SMCP SMIM31 SMN1 SMN2 SMPD1 SMPD3 SMS SMUG1 SNAI1 SNTG2 SOAT1 SOCS3 SOCS5 SOD1 SOD2 SOD3 SORD SOX5 SOX6 SOX9 SP1 SP3 SPAG16 SPAM1 SPARC SPDEF SPHK1 SPINT1 SPP1 SPPL2C SPX SQSTM1 SRA1 SRC SRF SRR STAM2 STAR STAT1 STAT3 STAT4 STAT5A STAT5B STAT6 STC2 STN1 STPG4 STS SUMF1 SUV39H1 SVIL SYCP2L SYN3 SYNPO2L SYT1 TAC1 TACR2 TACSTD2 TAF1 TAFA2 TBC1D9 TBK1 TBX1 TBX4 TBXAS1 TCF4 TEAD4 TERT TESK2 TET2 TFAM TFEB TFPI TGFB1 TGFB2 TGFB3 TGFBR3 THRA THSD4 TIMP1 TIMP2 TIMP4 TLR2 TLR3 TLR4 TLR6 TLR7 TLR8 TLR9 TM7SF2 TM9SF4 TMEM219 TMEM254 TNC TNF TNFRSF10C TNFRSF11B TNFRSF1A TNFRSF1B TNFRSF4 TNFRSF8 TNFRSF9 TNFSF8 TNNI3 TNNT1 TNNT2 TNPO1 TNRC6A TNS1 TNXB TOP2B TOX2 TP53 TP53BP1 TPP1 TPR TPSG1 TPT1 TREM1 TREM2 TRIM63 TRPC1 TRPC3 TRPC6 TRPM8 TRPV1 TRPV2 TRPV4 TSHZ3 TSLP TSPAN14 TSPO TSPYL4 TUFM TUG1 TULP3 TUSC2 TWIST1 TXN TXNRD1 TXNRD3 UBR3 UCN3 UFD1 UGCG ULK1 UROD USP24 VCAN VCP VDR VEGFA VGLL4 VIM VIP VIPR1 VTN VWF WAS WASF1 WASF2 WDHD1 WDR20 WDR5 WIPF1 WNK1 WNT1 WNT10B WNT3A WNT4 WNT5A XDH XRCC1 XRCC5 YAP1 YBX1 YTHDC1 YWHAZ YY1 YY1AP1 ZBTB38 ZC4H2 ZDHHC18 ZFP36 ZFPM2 ZGLP1 ZKSCAN1 ZNF208 ZNF410 ZNF692

Column: 13040_2024_394_MOESM7_ESM.xlsx-Chronic_sinusitis-Disgenet
Genes (201): ABCB1 ACKR3 AHR ALOX15 ANKRD36 AOAH ARCN1 ARG2 BCL2 BLNK BPIFA1 C3 C4BPA CAMP CASP3 CAV1 CCDC39 CCDC40 CCL26 CCL5 CCNO CD180 CD1C CD79B CD8A CFAP298 CFAP300 CFTR CHI3L1 CLC COL17A1 CRLF2 CSF2 CST1 CTTN CXCL12 CXCL6 CXCL8 CYP11A1 CYP11B1 CYSLTR1 CYSLTR2 DEFB4A DEFB4B DMBT1 DNAAF1 DNAAF11 DNAAF19 DNAAF2 DNAAF3 DNAAF4 DNAAF5 DNAAF6 DNAH1 DNAH11 DNAH5 DNAI1 DNAI2 DNAJB13 DNAL1 DPP4 DRC1 DRC2 DRC4 DSG3 DSTN DUOX1 EBI3 EGFR EGR2 EREG F2RL1 F3 GAS2L2 GJB1 GJB2 GLCCI1 GSK3B HAVCR2 HGF HLA-DQA1 HMGB1 HPGDS HPSE HSD11B1 HSD11B2 HSPA4 HYDIN ICAM1 IFNA1 IFNA13 IFNG IL10 IL13 IL16 IL17A IL19 IL1B IL21 IL22 IL22RA1 IL25 IL33 IL33R IL37 IL4 IL4R IL5 IL6 IL9 KIT LRRC56 LTA LYZ MAPK8 MCIDAS MET MGP MMP1 MMP2 MMP9 MMRN1 MT-CO2 MUC1 MUC5AC MUC5B MUC8 MYDGF NME8 NOS1 NR1I2 NR3C1 ODAD1 ODAD2 ODAD3 ODAD4 OFD1 PCDH1 PDPN PGA3 PGA4 PGA5 PGM3 PLA2G1B PLB1 POSTN PTGDR2 PTGDS PTGS1 PTGS2 RNASE2 RNASE3 RNF168 RPGR RSPH1 RSPH3 RSPH4A RSPH9 RUNX2 S100A12 SCGB1A1 SCGB3A2 SELE SERPINA1 SERPINH1 SFTPA1 SFTPB SFTPD SIPA1 SLC26A4 SLC52A1 SMN1 SMN2 SPAG1 SPARC SPINK5 SPP1 STK36 TAP1 TAP2 TAPBP TAS2R38 TFF1 TFPI TGFA TGFB1 TLR2 TLR4 TLR9 TNF TNFRSF8 TNFSF11 TP73 TRPV3 TRPV4 TSLP TWIST1 VEGFA WDPCP YWHAZ ZMYND10

Column: 13040_2024_394_MOESM7_ESM.xlsx-Crohn_s_disease-Disgenet
Genes (1255): AADAT ABCB1 ABCG2 ABO ACACA ACAD8 ACAT1 ACCS ACE ACE2 ACKR2 ACO2 ACP1 ACSBG1 ACSS2 ACTA2 ACTB ADA ADAM17 ADAM30 ADCY3 ADCY7 ADGRL2 ADIPOQ ADORA3 ADRA1D AGER AGR2 AGT AHR AHSA1 AHSG AICDA AIF1 AIMP2 AKAP13 AKT1 ALB ALDH1A1 ALDH5A1 ALOX5 ALPI ALPP AMT ANKRD30A ANKRD55 ANTXR2 ANXA1 ANXA2 AOC1 AOX1 APAF1 APC APEH APLN APOA1 APOA4 APOE ARF6 ARG1 ARHGDIA ARHGEF2 ARHGEF28 ARHGEF6 ARHGEF7 ARMH1 ARR3 ARRB2 ARSA ASAP1 ASAP2 ASCC1 ASXL1 ATF2 ATF3 ATF4 ATG16L1 ATG16L2 ATG2B ATG4A ATG5 ATN1 ATP6V0A2 ATXN2 ATXN2L AXL AZIN2 BACH2 BANK1 BAZ1A BCAS3 BCKDHA BCL2 BCL3 BEST1 BGLAP BLTP1 BMP7 BPI BRAF BRD2 BSN BTNL2 C17orf67 C1orf141 C3 C4A C4B CA2 CABIN1 CACNA1E CALCOCO2 CALCR CALM1 CALM2 CALM3 CAMKMT CAMP CARD10 CARD8 CARD9 CASP1 CASP3 CASP8 CASP9 CASR CAVIN1 CBR1 CBX3 CCAR1 CCDC88B CCL11 CCL19 CCL2 CCL20 CCL21 CCL25 CCL27 CCL3L1 CCL4 CCL4L1 CCL4L2 CCL5 CCL7 CCL8 CCN2 CCND1 CCND3 CCNY CCR1 CCR2 CCR3 CCR5 CCR6 CCR7 CCR9 CCRL2 CD14 CD160 CD163 CD19 CD1C CD209 CD226 CD24 CD244 CD274 CD28 CD300LF CD33 CD38 CD3D CD40 CD40LG CD44 CD47 CD6 CD69 CD80 CD83 CD86 CD96 CD99 CDAN1 CDC37 CDC42 CDC42SE2 CDCA5 CDH1 CDH11 CDH13 CDH3 CDK5R1 CDKAL1 CDKN1A CDKN1B CDKN2A CDKN2D CDX2 CEACAM6 CEACAM8 CELSR3 CEP43 CERS1 CFB CFLAR CFTR CHI3L1 CHPT1 CHST15 CHUK CIBAR2 CLCA2 CLDN2 CLDN5 CLDN8 CLEC10A CLEC11A CLEC12A CLEC16A CLEC2D CLEC4A CLEC4D CLN3 CLU CMC1 CNR1 COL11A2 COL1A1 COL3A1 COL7A1 COMP CORIN CORO7 CPAMD8 CPEB4 CRB1 CREB1 CREM CRK CRNKL1 CRP CRTC3 CRX CSF1 CSF1R CSF2 CSF2RA CSF2RB CST3 CTLA4 CTNNB1 CTSS CUL1 CUZD1 CX3CL1 CX3CR1 CXADR CXCL1 CXCL10 CXCL12 CXCL16 CXCL5 CXCL6 CXCL8 CXCL9 CXCR2 CXCR3 CXCR4 CXCR5 CYLD CYP19A1 CYP1A1 CYP26B1 CYP27B1 CYP2A6 CYP2D6 CYP2J2 CYP3A4 CYP4F2 CYP4F3 DAG1 DAP DCC DDX39A DECR1 DEF8 DEFA1 DEFA1B DEFA5 DEFA6 DEFB1 DEFB103A DEFB103B DEFB104A DEFB104B DEFB4A DEFB4B DENND1B DHDDS DHPS DKK1 DLG1 DLG5 DMBT1 DMD DNASE1 DNMT1 DNMT3A DNTT DOCK11 DOCK7 DPEP1 DPP4 DPP8 DRD2 DSC2 DSG1 DSG2 DSP DUOX2 DYM EBI3 EBNA1BP2 ECD ECM1 EFNB2 EGF EGFR EGLN3 EGR1 EHMT1 EIF2A EIF2B5 ELANE ELAVL1 ELAVL2 ELAVL3 ELF1 ELMO1 EMSY ENTPD1 EP300 EPHB4 EPHX1 EPHX2 ERAP1 ERAP2 ERBB2 ERBB4 ERN1 ESR1 ESR2 ETS1 EZH2 F11R F13A1 F2 F2R F5 F9 FAAH FABP5 FADS1 FADS2 FAM171B FAM177A1 FAP FAS FASLG FAT1 FBLN5 FCGR1A FCGR2A FCGR3A FCGR3B FCHSD2 FCN2 FCN3 FCRL3 FCRL4 FDCSP FEN1 FERMT1 FFAR4 FGF2 FGF23 FGF7 FGFR1 FH FHIT FIBP FKBP11 FKBP4 FKBP5 FLNB FN1 FNBP1 FNDC3A FOS FOSB FOSL2 FOXA1 FOXO3 FOXP2 FOXP3 FPR2 FRG1 FRG2 FUT2 FUT3 FZD4 G6PC3 GADL1 GAL3ST2 GALM GALNT2 GAPDH GART GATA3 GATD3 GCG GCHFR GCKR GDE1 GDF1 GDNF GEM GH1 GHR GHRL GHSR GLB1 GLI1 GLP1R GLP2R GLYAT GNA12 GNAO1 GNB4 GNE GNG11 GOLGB1 GORASP1 GOT2 GP2 GPBAR1 GPER1 GPR119 GPR18 GPR3 GPR35 GPR55 GPR65 GPR68 GPT GPX1 GRAP2 GRB2 GRK5 GSDMA GSDMB GSN GSTA1 GSTM1 GSTT1 GUCY2C GUSB GZMB HAMP HAT1 HAVCR2 HBB HDAC11 HDAC2 HDAC5 HDAC6 HDAC7 HEATR3 HELB HERC2 HFE HGF HGFAC HIF1A HIPK1 HLA-A HLA-B HLA-C HLA-DPA1 HLA-DPB1 HLA-DQA1 HLA-DQB1 HLA-DQB2 HLA-DRA HLA-DRB1 HLA-DRB3 HLA-DRB4 HLA-DRB5 HLA-G HMG20A HMGB1 HMMR HMOX1 HNF1A HNF4A HNRNPA1 HNRNPD HORMAD2 HP HPGD HPGDS HPN HPSE HRAS HSD11B2 HSF2 HSP90AA1 HSP90B1 HSPA1A HSPA1B HSPA2 HSPA4 HSPA6 HTR7 IAPP ICAM1 ICOSLG IDH1 IDO1 IDO2 IER3 IFIH1 IFNA1 IFNA10 IFNA13 IFNA4 IFNB1 IFNG IFNGR1 IFNGR2 IGF1 IGFBP3 IGFBP5 IGSF6 IKBKB IL10 IL10RA IL10RB IL11 IL12A IL12B IL12RB2 IL13 IL13RA2 IL15 IL15RA IL16 IL17A IL17C IL17D IL17F IL17RA IL18 IL18BP IL18R1 IL18RAP IL19 IL1A IL1B IL1R1 IL1RN IL2 IL20RA IL21 IL21R IL22 IL23A IL23R IL24 IL25 IL26 IL27 IL2RA IL3 IL32 IL33 IL33R IL34 IL37 IL38 IL3RA IL4 IL4R IL5 IL6 IL6R IL6ST IL7 IL7R IL9 IMPACT IMPG2 INAVA ING1 INKA2 INPP5D INS-IGF2 INSRR INTS11 IPMK IRAK1 IRAK3 IRF1 IRF4 IRF5 IRF6 IRF8 IRGM ISG20 ISX ITGAE ITGAL ITGAM ITGAV ITGAX ITGB1 ITGB2 ITGB3 ITLN1 ITPA JAK1 JAK2 JAK3 JAZF1 JUN JUNB JUND KAT2A KAT5 KCNN1 KCNN4 KCNQ2 KDR KEAP1 KIF21B KIF3A KIR2DL2 KIR2DL3 KIR2DS1 KIR3DL1 KIR3DL2 KLK1 KLRC4-KLRK1 KLRK1 KNG1 KPNA1 KRIT1 KRT1 KRT20 KRT8 KSR1 KYAT1 KYAT3 LACC1 LAMB1 LAMP1 LAMP2 LANCL1 LANCL2 LATS1 LBP LCN2 LCT LDAH LEP LGALS3 LGALS3BP LGALS4 LGALS9 LITAF LOC102723971 LOC102723996 LORICRIN LOX LOXL2 LPAR6 LPIN2 LPL LPP LRG1 LRP6 LRPPRC LRRC3C LRRK2 LTA LTA4H LTB LTBR LTF LURAP1L LXN LY96 LYRM4 LYZ MACROD2 MADCAM1 MAGI1 MAGI2 MAGT1 MAP1S MAP2K1 MAP3K1 MAP3K14 MAP3K7 MAP3K8 MAPK1 MAPK14 MAPK8 MARCHF1 MARCHF7 MARCO MARVELD2 MAS1 MASP2 MAT1A MBL2 MCAM MCL1 MDFIC MDK MDM2 MED13L MEFV MEGF8 MEPE MERTK MGLL MGMT MGP MICA MICB MIF MIP MLH1 MLN MMP1 MMP10 MMP2 MMP3 MMP7 MMP9 MMRN1 MNAT1 MOK MORC4 MPO MPRIP MPZ MS4A1 MSC MSH2 MST1 MST1R MT-CO2 MT2A MTFMT MTHFR MTMR3 MTOR MTR MTRR MTX1 MUC1 MUC12 MUC13 MUC17 MUC19 MUC2 MUC3A MUC3B MUC4 MUC5AC MUC5B MYC MYDGF MYLK MYLK2 MYLK3 MYO9B MYRF NAT2 NAT9 NCF1 NCF4 NCR2 NDFIP1 NDUFS7 NEDD9 NELL1 NEU1 NEURL1 NF1 NFATC1 NFATC2 NFE2L2 NFIL3 NFKB1 NFKBIA NFKBIL1 NFKBIZ NGF NHERF1 NHS NICN1 NKD1 NKX2-3 NLRC4 NLRP1 NLRP11 NLRP3 NME6 NOD1 NOD2 NOS1 NOS2 NOS3 NOTCH1 NPC1 NPEPPS NPL NPR1 NPR3 NPSR1 NPY NR0B1 NR1H4 NR1I2 NR1I3 NR2C2 NR3C1 NR4A1 NR4A2 NR5A2 NSF NSFL1C NT5C3A NT5E NTF3 NUDT15 NXF1 NXPE1 OCLN OCTN3 ODC1 OPN1MW OPN1MW2 OPN1MW3 OPRD1 OPTN OR10A4 ORM2 ORMDL3 OSBPL3 OSMR P2RX7 P2RY14 P4HA2 P4HB PADI4 PAEP PAFAH1B1 PANX1 PANX2 PARK7 PARM1 PARP1 PCNA PDCD1 PDCD1LG2 PDX1 PER2 PER3 PF4 PGA5 PGAP3 PGLYRP1 PGLYRP3 PGLYRP4 PHOX2B PI3 PIGR PIK3CA PIK3CB PIK3CD PIK3CG PIK3R3 PKIG PKM PLA2G10 PLA2G15 PLA2G1B PLA2G2A PLA2G4A PLA2G6 PLAAT4 PLAU PLB1 PLCG2 PLCL1 PLEK PLG PML PMP22 PNKD PNN POLDIP2 POMC PON1 PON3 POU5F1 POU5F1B PPARA PPARG PPP1R1A PPP2R3C PRDM1 PRDM5 PRDX6 PRKAR1A PRKCA PRKCB PRKCQ PROC PROM1 PROSER1 PROX1 PRRT2 PRTN3 PSEN2 PSMA7 PSMB10 PSMB6 PSMB9 PSMD7 PSMG1 PSORS1C1 PSTPIP1 PTEN PTGDS PTGER4 PTGS2 PTHLH PTPN2 PTPN22 PTPN6 PTPRC PTPRF PTPRJ PUS10 RABEPK RABGEF1 RAC1 RAC2 RAD50 RAP1A RARA RASGRP1 RASSF1 RAVER1 RAVER2 RBM45 RBMXL1 RBX1 RCL1 RDX REEP6 REG1A REG1B REG4 RELA RETN RFT1 RGS14 RHOA RIC8B RIPK1 RIPK2 RIPK3 RIT1 RMI2 RNASE2 RNASE3 RNASET2 RNF138 RNF19A ROCK1 RORC RPGR RPS6KB1 RPSA RSPO2 RSPO3 RTEL1 RTRAF RUNX1 RUNX2 RUNX3 S100A1 S100A12 S100A4 S100A8 S100A9 S100B SAA1 SAP130 SAT1 SBNO2 SBSPON SCAMP3 SCYL1 SDC1 SEC14L2 SELENBP1 SELL SEMA6A SEPHS1 SERPINA1 SERPINE1 SETD1A SF3B1 SF3B3 SFRP2 SFTPD SFXN1 SGK1 SGSM3 SH2B3 SH3GL1 SHANK3 SHC1 SIRAL2 SKAP2 SLAIN2 SLAMF8 SLC10A2 SLC11A1 SLC12A2 SLC12A9 SLC14A2 SLC15A1 SLC1A5 SLC22A1 SLC22A23 SLC22A4 SLC22A5 SLC23A1 SLC25A20 SLC28A3 SLC39A11 SLC39A8 SLC52A2 SLC6A4 SLC9A8 SLCO2A1 SLCO3A1 SLCO6A1 SLPI SMAD2 SMAD3 SMAD4 SMAD5 SMAD7 SMUG1 SNX20 SOAT1 SOCS1 SOCS3 SOD1 SOD2 SP140 SPG7 SPMIP7 SPMIP8 SPN SPP1 SRC SST ST14 STAT1 STAT3 STAT4 STAT5A STAT5B STAT6 STEAP3 STIM1 STK11 STK4 SUCLA2 SUCNR1 SUOX SYK SYT1 TAB2 TAC1 TAC4 TACR1 TACR2 TAGAP TAP1 TAP2 TBC1D9 TBPL1 TBX21 TCF21 TCF4 TCF7 TCF7L2 TCN2 TCTA TERF2 TERF2IP TET2 TEX9 TFF1 TFF2 TFF3 TG TGFB1 TGFB2 TGFB3 TGFBR2 THADA THBD THEMIS THY1 TIMP1 TIMP3 TKT TLE1 TLR1 TLR10 TLR2 TLR3 TLR4 TLR5 TLR6 TLR8 TLR9 TMBIM1 TMEM183A TMEM201 TMEM258 TNC TNF TNFAIP3 TNFAIP6 TNFRSF10C TNFRSF11B TNFRSF14 TNFRSF1A TNFRSF1B TNFRSF25 TNFRSF6B TNFRSF9 TNFSF10 TNFSF13B TNFSF14 TNFSF15 TNFSF8 TNFSF9 TNIP1 TNK2 TOLLIP TP53 TP63 TPM3 TPMT TRA TRAF3 TRAF3IP2 TRAF4 TRAF5 TRAF6 TRAIP TRAP1 TRB TREM1 TRIM13 TRIM22 TRIM33 TRPC6 TSLP TSPAN14 TTLL5 TUBD1 TWIST1 TYK2 TYMS UBAC2 UBASH3A UBD UBE2I UBE2L3 UBE3D UBE4A UGT1A1 UGT1A7 ULBP1 ULK1 UPK3B UQCR10 USO1 USP25 UST VAMP3 VCAM1 VDAC1 VDR VEGFA VIL1 VIM VIP VIPR1 VPS4B VPS52 VSIR VTA1 VTN VWA7 VWF WDR19 WIF1 WNK1 WNT2B XBP1 XCL1 XDH XIAP XPNPEP1 XPO1 YWHAE YWHAZ ZAP70 ZBTB38 ZGLP1 ZGPAT ZMIZ1 ZNF148 ZNF281 ZNF300 ZNF365 ZNF831 ZPBP2
